Paper: PMC6423797 (part 1 of 2)
Gene lists read by software from the paper's tables and supplementary files (Rummagene). Names were converted to human gene symbols, whatever the organism studied; row order is not kept.

Column: 12263_2019_632_MOESM2_ESM.xlsx-C-2-Supplementary_file_S2_Differential_expressed_genes_DEGs_for_comparison_of_C_vs_Control_at_2_hours
Caption: In Table **2**  DEGs microarray comparisons and functional (pathway) analysis. A). Lists of DEGs used for pathway analysis. B). Enriched pathways without ETEC. C). Enriched pathways with ETEC. (XLSX 392 kb)
Genes (97): ACE, ACTB, ANXA1, APOA2, ARID1B, ATP2A2, ATP5F1A, BLTP1, C1QTNF3, C4BPA, CACNA2D1, CHAC1, CHD2, CLDN15, COL12A1, COL1A1, COL4A1, COL4A5, COX6C, CPE, CRISP3, CRISPLD2, CYP19A1, DDIT3, DIABLO, DKK1, DSTN, EEF1A1, EOGT, ERMP1, FAT1, FLT1, H6PD, HSP90B1, HSPA8, IGF2R, IHO1, ITGA6, ITGAV, LAMA1, LEPROT, LNPEP, LRP2, LSMEM2, MEIS1, MIDN, MT-ATP6, MYH10, MYL1, NDST1, NEO1, NINL, NRIP3, NXN, ORMDL1, P4HA1, PBX3, PGPEP1L, PITPNM2, PLXDC2, PSD, PTPRG, RIMOC1, ROBO1, RPL34, RPL36A, RPL38, RPL7, RPL7A, RPLP1, RPLP2, RPS18, RPS24, RPS27, RPS3, RPS4X, SDCBP, SEC23IP, SEC63, SEMA3C, SLC22A5, SOBP, SPRY2, SPTLC1, TAF1D, TEX14, THBS1, TMEM120B, TMEM168, TMEM87A, TPM1, TPM4, TTC9C, UGGT1, VDAC1, VWA5A, ZBTB7A

Column: 12263_2019_632_MOESM2_ESM.xlsx-C-2-Unnamed_6
Genes (106): ACE, ACTB, ANXA1, APOA2, ARID1B, ATP2A2, ATP5F1A, BLTP1, C1QTNF3, C4BPA, CACNA2D1, CARS1, CHAC1, CHD2, CLDN15, COL12A1, COL1A1, COL4A1, COL4A5, COX6C, CPE, CRISP3, CRISPLD2, CXorf38, CYP19A1, DDIT3, DIABLO, DKK1, DSTN, EEF1A1, EOGT, ERMP1, FAT1, FLT1, H2BC1, H2BC18, H4C16, H6PD, HSP90B1, HSPA8, HSPG2, IGF2R, IHO1, ITGA6, ITGAV, LAMA1, LAMC1, LEPROT, LNPEP, LRP2, LSMEM2, MEIS1, MIDN, MT-ATP6, MYH10, MYL1, NDST1, NEO1, NINL, NRIP3, NXN, ORMDL1, P4HA1, PBX3, PGPEP1L, PITPNM2, PLXDC2, PSAP, PSD, PTPRG, RIMOC1, ROBO1, RPL34, RPL36A, RPL37A, RPL38, RPL7, RPL7A, RPLP1, RPLP2, RPS18, RPS24, RPS27, RPS3, RPS4X, SDCBP, SEC23IP, SEC63, SEMA3C, SLC22A5, SOBP, SPRY2, SPTLC1, TAF1D, TEX14, THBS1, TMEM120B, TMEM168, TMEM87A, TPM1, TPM4, TTC9C, UGGT1, VDAC1, VWA5A, ZBTB7A

Column: 12263_2019_632_MOESM2_ESM.xlsx-H-2-Supplementary_file_S2_Differential_expressed_genes_DEGs_for_comparison_of_H_vs_Control_at_2_hours
Genes (27): AGO1, CYP19A1, ERMP1, GDF15, HMOX1, ITGB3, MMD, MT-ATP6, MT-CO3, NDST1, POU6F1, RIMOC1, RPS15, RPS21, RPS24, SEC23IP, SMS, SOBP, SPTLC1, TAF1D, THBS1, TMED10, TMEM120B, TPT1, VDAC1, WDFY3, ZCCHC24

Column: 12263_2019_632_MOESM2_ESM.xlsx-H-2-Unnamed_6
Genes (30): AGO1, APOL2, CXorf38, CYP19A1, ERMP1, GDF15, HMOX1, ITGB3, MMD, MT-ATP6, MT-CO3, NDST1, POU6F1, RIMOC1, RPS15, RPS21, RPS24, SEC23IP, SLC38A2, SMS, SOBP, SPTLC1, TAF1D, THBS1, TMED10, TMEM120B, TPT1, VDAC1, WDFY3, ZCCHC24

Column: 12263_2019_632_MOESM2_ESM.xlsx-S-2-Supplementary_file_S2_Differential_expressed_genes_DEGs_for_comparison_of_S_vs_Control_at_2_hours
Genes (257): ABL2, ABLIM1, ACSL1, ACSL4, ACTA2, ACTB, ADAM12, AGO1, AKAP12, AMBP, ANKRD12, ANKRD50, ANXA1, ANXA2, ANXA8, ARCN1, ARPC1B, ASTN1, ATP5MG, ATXN2, BLTP1, BMPR1A, BTRC, C1orf198, C6orf62, C8orf34, CACHD1, CASP2, CBX6, CCNK, CCNL1, CCSAP, CD276, CEBPD, CHAC1, CHD2, CIITA, CKM, CLEC12B, CLIC3, COMMD6, COPS5, COX7C, CSE1L, CSMD1, CSNK2B, CTDSPL2, CXCL8, CYP19A1, CYP24A1, CYRIA, DDIT3, DDIT4, DDX21, DIABLO, DOCK9, DSTN, DYNC2H1, DZIP1, EEF1A1, EFNA1, EN1, ENPP4, EOGT, ERCC6, ERMP1, ESR1, FAU, FGD6, FTL, GAPDH, GASK1B, GDF15, GLB1, GMEB2, GOLPH3L, GPD1L, GRPR, H2AZ2, H4C16, HEXA, HFE, HIVEP1, HSPA8, HSPD1, IARS1, IFI27, IGF2BP1, IHO1, INTS5, IPMK, ISG15, ITGAV, ITGB3, JAK1, KCNU1, KIF7, KYAT1, L1CAM, LAMP1, LARS1, LRP2, LURAP1L, MAP2K1, MARCHF6, MCMBP, MMD, MMUT, MSMO1, MT-ATP6, MT-CO1, MT-CO2, MT-CO3, MT-CYB, MT-ND3, MT-ND4, MYH10, MYL1, NAA30, NBR1, NDST1, NEK9, NF1, NFIB, NINL, NKAPD1, NME2, NOA1, NSUN3, NVL, OSGEP, OTUD4, P4HA2, PARP1, PELI1, PEX14, PGM3, PHLDA2, PITPNA, PITPNM2, PKN1, PLXDC2, PNMA1, PNRC1, POGZ, POU6F1, PPM1F, PPP1R2, PPP1R3C, PPP3R1, PRDM15, PRSS23, PSD, PTBP2, PTMA, QSER1, RAB22A, RCAN2, REV1, RHOB, RIMOC1, RIPOR2, RLBP1, RO60, RPL10, RPL10A, RPL11, RPL12, RPL17, RPL19, RPL21, RPL23, RPL23A, RPL29, RPL30, RPL31, RPL32, RPL34, RPL35, RPL36, RPL36A, RPL37A, RPL4, RPL6, RPL7, RPL8, RPLP0, RPLP1, RPLP2, RPS12, RPS13, RPS15, RPS17, RPS18, RPS20, RPS21, RPS23, RPS24, RPS26, RPS27, RPS27A, RPS28, RPS29, RPS3, RPS3A, RPSA, RXRA, S100A6, S100G, SEC23IP, SELENOI, SERAC1, SERPING1, SGO2, SIAE, SLC16A1, SLC1A1, SLC1A5, SLC22A5, SLC37A4, SLC61A1, SLMAP, SMS, SNX14, SPINK9, STK17B, STX17, SULT2A1, TAF1D, TECPR2, TEX14, TFRC, THBS1, TIMCC, TMED10, TMEM86A, TMPRSS6, TMSB10, TNFAIP3, TPM4, TPT1, TRIM72, TTC9C, TYK2, UBAP2L, UBE2J1, UBFD1, UIMC1, VDAC1, WHAMM, WWP1, XBP1, YTHDC2, YWHAH, ZBTB7A, ZFP2, ZNF219

Column: 12263_2019_632_MOESM2_ESM.xlsx-S-2-Unnamed_6
Genes (263): ABL2, ABLIM1, ACSL1, ACSL4, ACTA2, ACTB, ADAM12, AGO1, AKAP12, AMBP, ANKRD12, ANKRD50, ANXA1, ANXA2, ANXA8, ARCN1, ARPC1B, ASTN1, ATP5MG, ATXN2, BLTP1, BMPR1A, BTRC, C1orf198, C6orf62, C8orf34, CACHD1, CASP2, CBX6, CCNK, CCNL1, CCSAP, CD276, CEBPD, CHAC1, CHD2, CIITA, CKM, CLEC12B, CLIC3, COL3A1, COMMD6, COPS5, COX7C, CSE1L, CSMD1, CSNK2B, CTDSPL2, CXCL8, CXorf38, CYP19A1, CYP24A1, CYRIA, DDIT3, DDIT4, DDX21, DIABLO, DOCK9, DSTN, DYNC2H1, DZIP1, EEF1A1, EFNA1, EN1, ENPP4, EOGT, ERCC6, ERMP1, ESR1, FAU, FGD6, FTL, GAPDH, GASK1B, GDF15, GLB1, GMEB2, GOLPH3L, GPD1L, GRPR, H2AC4, H2AZ2, H2BC1, H2BC18, H3C1, H4C16, HEXA, HFE, HIVEP1, HSPA8, HSPD1, IARS1, IGF2BP1, IHO1, INTS5, IPMK, ISG15, ITGAV, ITGB3, JAK1, KCNU1, KIF7, KYAT1, L1CAM, LAMP1, LARS1, LRP2, LURAP1L, MAP2K1, MARCHF6, MCMBP, MMD, MMUT, MSMO1, MT-ATP6, MT-CO1, MT-CO2, MT-CO3, MT-CYB, MT-ND3, MT-ND4, MYH10, MYL1, NAA30, NBR1, NDST1, NEK9, NF1, NFIB, NINL, NKAPD1, NME2, NOA1, NSUN3, NVL, OSGEP, OTUD4, P4HA2, PARP1, PELI1, PEX14, PGM3, PHLDA2, PITPNA, PITPNM2, PKN1, PLXDC2, PNMA1, PNRC1, POGZ, POU6F1, PPM1F, PPP1R2, PPP1R3C, PPP3R1, PRDM15, PRSS23, PSAP, PSD, PTBP2, PTMA, QSER1, RAB22A, RCAN2, REV1, RHOB, RIMOC1, RIPOR2, RLBP1, RO60, RPL10, RPL10A, RPL11, RPL12, RPL17, RPL19, RPL21, RPL23, RPL23A, RPL29, RPL30, RPL31, RPL32, RPL34, RPL35, RPL36, RPL36A, RPL37A, RPL4, RPL6, RPL7, RPL8, RPLP0, RPLP1, RPLP2, RPS12, RPS13, RPS15, RPS17, RPS18, RPS20, RPS21, RPS23, RPS24, RPS26, RPS27, RPS27A, RPS28, RPS29, RPS3, RPS3A, RPSA, RXRA, S100A6, S100G, SEC23IP, SELENOI, SERAC1, SERPING1, SGO2, SIAE, SLC16A1, SLC1A1, SLC1A5, SLC22A5, SLC37A4, SLC61A1, SLMAP, SMS, SNX14, SPINK9, STK17B, STX17, SULT2A1, TAF1D, TECPR2, TEX14, TFRC, THBS1, TIMCC, TMED10, TMEM86A, TMPRSS6, TMSB10, TNFAIP3, TPM4, TPT1, TRIM72, TTC9C, TYK2, UBAP2L, UBE2J1, UBFD1, UIMC1, VDAC1, WHAMM, WWP1, XBP1, YTHDC2, YWHAH, ZBTB7A, ZFP2, ZNF219

Column: 12263_2019_632_MOESM2_ESM.xlsx-E2-Supplementary_file_S2_Differential_expressed_genes_DEGs_for_comparison_of_E2_vs_Control_at_2_hours
Genes (123): ACTA2, ACTB, AMBP, ANXA1, ANXA8, ARPC1B, ASTN1, BCL2L2, BCR, BTRC, C5orf24, CACHD1, CASP2, CHMP7, CKM, CSE1L, CSMD1, CUL1, CYP24A1, CYRIA, DYNC2H1, EEF1A1, EN1, ENPP4, ERMP1, ESR1, FGD6, GAPDH, GRPR, H2AZ2, HSPD1, IARS1, IFI27, IHO1, ISG15, ITGB3, IVD, KCNU1, LARS1, LGALS7, MSH2, MT-ATP6, MT-CO1, MT-CO2, MT-CO3, NDST1, NF1, NME2, P4HA2, PAQR6, PITPNM2, POU6F1, PRSS23, PTMA, RIGI, RIMOC1, RPL11, RPL17, RPL21, RPL23, RPL23A, RPL31, RPL32, RPL34, RPL36A, RPL4, RPL6, RPL7, RPL8, RPLP0, RPLP1, RPLP2, RPS12, RPS13, RPS15, RPS17, RPS18, RPS20, RPS21, RPS23, RPS24, RPS26, RPS27, RPS27A, RPS28, RPS29, RPS3, RPSA, S100A6, S100G, SERAC1, SERPINB1, SERPING1, SIAE, SLC1A5, SLC22A5, SLC37A4, SMN1, SMS, SOWAHA, STK17B, SULT2A1, TAF1D, TEX14, THBS1, THNSL2, TMED10, TMEM120B, TMEM67, TMSB10, TPM4, TPT1, TRIM72, TTC9C, UBAP2L, UBE2J1, WDFY3, WDR17, WWP1, YWHAH, ZCCHC24, ZDHHC20, ZFP2

Column: 12263_2019_632_MOESM2_ESM.xlsx-E2-Unnamed_5
Genes (129): ACTA2, ACTB, AMBP, ANXA1, ANXA8, APOL2, ARPC1B, ASTN1, BCL2L2, BCR, BTRC, C5orf24, CACHD1, CASP2, CHMP7, CKM, CSE1L, CSMD1, CUL1, CXorf38, CYP24A1, CYRIA, DYNC2H1, EEF1A1, EN1, ENPP4, ERMP1, ESR1, FGD6, GAPDH, GRPR, H2AZ2, H4C16, HSPD1, IARS1, IFI27, IHO1, ISG15, ITGB3, IVD, KCNU1, LARS1, LGALS7, MMUT, MSH2, MT-ATP6, MT-CO1, MT-CO2, MT-CO3, NDST1, NF1, NME2, P4HA2, PAQR6, PITPNM2, POU6F1, PRSS23, PTMA, RIGI, RIMOC1, RPL11, RPL17, RPL21, RPL23, RPL23A, RPL31, RPL32, RPL34, RPL36A, RPL37A, RPL4, RPL6, RPL7, RPL8, RPLP0, RPLP1, RPLP2, RPS12, RPS13, RPS15, RPS17, RPS18, RPS20, RPS21, RPS23, RPS24, RPS26, RPS27, RPS27A, RPS28, RPS29, RPS3, RPSA, S100A6, S100G, SERAC1, SERPINB1, SERPING1, SIAE, SLC1A5, SLC22A5, SLC37A4, SLC38A2, SMN1, SMS, SOWAHA, STK17B, SULT2A1, TAF1D, TEX14, THBS1, THNSL2, TMED10, TMEM120B, TMEM67, TMSB10, TPM4, TPT1, TRIM72, TTC9C, UBAP2L, UBE2J1, WDFY3, WDR17, WWP1, YWHAH, ZCCHC24, ZDHHC20, ZFP2

Column: 12263_2019_632_MOESM2_ESM.xlsx-C-E2-Supplementary_file_S2_Differential_expressed_genes_DEGs_for_comparison_of_C-E2_vs_Control_at_2_hours
Genes (211): ABCA1, ACO1, ACSL4, ADAMTS15, AGO1, AGPAT4, AGPS, ALDH1B1, ANAPC11, ANAPC13, ANKRD50, ANKRD6, ANTXR2, APP, ARHGAP35, ARVCF, ASXL1, ATP2B1, ATP5PO, ATXN7L3B, B4GALT4, BCAS2, BID, BUD13, C4BPA, CAB39, CCPG1, CD276, CD59, CDC42SE1, CDC50A, CDH6, CHD2, CIBAR1, CLCC1, CLDN1, CLK1, CMPK1, COL12A1, COL17A1, COL18A1, COPS5, COPS6, COPS8, COQ3, COXFA4, CPE, CSNK2B, CTSC, CUL1, CXCL2, CXCL8, CYB5A, DBI, DHRS7, DHX35, DIRAS3, ECPAS, EMC8, EOGT, EP300, EXPH5, FA2H, FBXO21, FBXO28, FCGRT, FKBP2, FKBP7, FLOT1, FZD10, GALNS, GHITM, GINS4, GLO1, GMEB2, GNAS, GPD1L, GSN, H3-3A, H6PD, HFE, HIVEP1, IARS1, IGF2BP2, IKBIP, IL1A, IPO7, ITCH, ITGAV, KLHL11, KMT2A, L1CAM, L2HGDH, LAMP1, LDAH, LNPEP, LRCH1, LRP2, MAGT1, MAP1B, MAP2K1, MAPK1IP1L, MBNL3, MFF, MFHAS1, MIDN, MIMS1, MMP7, MRPS16, MT-CO1, MT-CO2, MT-ND1, MT-ND2, MTMR12, MYCBP2, MYL6, MYLK, MYO5A, NACA, NCK2, NCKAP1, NFAT5, NFKBIA, NOA1, NR6A1, NSUN3, OBSCN, OGT, OSR1, PAN2, PAPOLB, PCDH7, PFKM, PGRMC1, PIGT, PIK3AP1, PKN1, PLEKHD1, PLOD2, PPP1R35, PPP3R1, PRDX4, PRR14L, PRRT1, PRSS35, PSMA3, PTBP2, PTGR2, PTPN11, PTPRK, PUS7, RAB11A, RBM12, RBMX, RFTN1, RIGI, RIMKLB, RLBP1, RPL32, RPL6, RPL7A, RPN2, RPS18, RPS19, RPS23, RTN4, RYBP, SAC3D1, SCAF8, SELENOT, SERPINI1, SGO2, SH3RF2, SLC16A1, SLC25A27, SLC34A3, SLC38A7, SLC39A1, SLC39A10, SLC4A7, SLC5A3, SLMAP, SMAD6, SMN1, SMS, SNX7, SPON1, STK26, STRN, SUDS3, TAF5L, TFDP2, THRAP3, TMED10, TMEM242, TMEM70, TMSB4X, TNFAIP3, TPM4, TPT1, TRA2A, TRIM59, TTLL5, TXNDC11, URB2, USP31, VPS13A, VPS13D, WDFY2, XPO6, ZC3H7A

Column: 12263_2019_632_MOESM2_ESM.xlsx-C-E2-Unnamed_6
Genes (229): ABCA1, ACO1, ACSL4, ADAMTS15, AGO1, AGPAT4, AGPS, ALDH1B1, ANAPC11, ANAPC13, ANKRD50, ANKRD6, ANTXR2, APP, ARHGAP35, ARVCF, ASXL1, ATP2B1, ATP5PO, ATXN7L3B, B4GALT4, BCAS2, BID, BUD13, C4BPA, CAB39, CALM1, CCPG1, CD276, CD59, CDC42SE1, CDC50A, CDH6, CHD2, CIBAR1, CLCC1, CLDN1, CLK1, CMPK1, COL12A1, COL17A1, COL18A1, COPS5, COPS6, COPS8, COQ3, COXFA4, CPE, CSNK2B, CSRP2, CTSC, CUL1, CXCL2, CXCL8, CYB5A, DBI, DDX5, DHRS7, DHX35, DIRAS3, ECPAS, EIF2B1, EMC8, EOGT, EP300, EWSR1, EXPH5, FA2H, FBXO21, FBXO28, FCGRT, FKBP2, FKBP7, FLOT1, FZD10, GALNS, GHITM, GINS4, GLO1, GMEB2, GNAS, GPD1L, GSN, H3-3A, H6PD, HFE, HIVEP1, IARS1, IDO2, IGF2BP2, IKBIP, IL1A, IPO7, ITCH, ITGAV, KLHL11, KMT2A, L1CAM, L2HGDH, LAMP1, LDAH, LNPEP, LRCH1, LRP2, MAGT1, MAP1B, MAP2K1, MAPK1IP1L, MBNL3, MFF, MFHAS1, MGMT, MIDN, MIMS1, MMP7, MRPS16, MRPS28, MT-CO1, MT-CO2, MT-ND1, MT-ND2, MTMR12, MTUS1, MYCBP2, MYL6, MYLK, MYO5A, NACA, NCK2, NCKAP1, NFAT5, NFKBIA, NOA1, NR6A1, NSUN3, OBSCN, OGT, OSR1, P2RY12, PAN2, PAPOLB, PARL, PCDH7, PFKM, PGRMC1, PIGT, PIK3AP1, PKN1, PLEKHD1, PLOD2, PPP1R35, PPP3R1, PRDX4, PRR14L, PRRT1, PRSS35, PSMA3, PSMC5, PTBP2, PTGR2, PTPN11, PTPRK, PUS7, RAB11A, RBM12, RBMX, RFTN1, RIGI, RIMKLB, RLBP1, RPL21, RPL32, RPL36A, RPL6, RPL7A, RPN2, RPS18, RPS19, RPS23, RTN4, RYBP, SAC3D1, SCAF8, SCUBE3, SELENOK, SELENOT, SERPINI1, SGO2, SH3RF2, SLC16A1, SLC25A27, SLC34A3, SLC38A2, SLC38A7, SLC39A1, SLC39A10, SLC4A7, SLC5A3, SLMAP, SMAD6, SMN1, SMS, SNX7, SPON1, STK26, STRN, SUDS3, TAF5L, TFDP2, THRAP3, TMED10, TMEM242, TMEM70, TMSB4X, TNFAIP3, TPM4, TPT1, TRA2A, TRIM59, TTLL5, TXNDC11, URB2, USP31, VPS13A, VPS13D, WDFY2, XPO6, YIPF3, ZC3H7A

Column: 12263_2019_632_MOESM2_ESM.xlsx-H-E2-Supplementary_file_S2_Differential_expressed_genes_DEGs_for_comparison_of_H-E2_vs_Control_at_2_hours
Genes (391): AAR2, ABCA1, ABCB4, ACO1, ACO2, ACSL4, ACTA2, ACTR2, ADAMTS15, ADIPOR2, ADSS2, AEN, AKAP12, ALDH2, ALG5, ANKRD50, APP, ARF6, ARFGEF1, ARHGAP23, ARHGAP31, ARK2N, ARL1, ARL6IP5, ARPC1B, ARPC2, ARVCF, ASTE1, ASXL1, ATG5, ATP2A2, ATP5F1A, ATP5F1B, ATP5PB, ATXN2, AXL, BAG6, BBIP1, BCL2L14, BID, BNIP3L, BTBD9, BUD13, C1orf198, C6orf120, C6orf62, CALU, CAPNS1, CAPZA2, CASP3, CAST, CAV1, CCDC186, CCND3, CCNG1, CCPG1, CD59, CDC42BPB, CDH6, CDS1, CDYL, CENPI, CEP290, CFAP276, CHD1L, CHD2, CHD3, CISD1, CLCC1, COL17A1, COL1A1, COPS5, COPS6, COX15, COXFA4, CPNE3, CPSF3, CPT1A, CRISPLD2, CRKL, CROT, CS, CSNK2B, CSRNP1, CTNNB1, CTSL, CTTNBP2NL, CUEDC1, CXCR2, CYB5A, DAD1, DCUN1D1, DDIT4, DERA, DESI2, DHRS7, DNAJB11, DNASE1L1, DOK1, DVL3, DZIP1, E2F3, EAPP, ECPAS, EIF3E, EIF4A3, EIF4EBP1, ELP1, EMSY, EOGT, EP300, EPCAM, ERP29, EWSR1, EXPH5, FADD, FAM204A, FAM219B, FBLIM1, FBXW4, FCGRT, FERRY3, FNDC3B, FOXO1, FRRS1, FRS2, FUT8, FYCO1, FZD10, GASK1B, GATC, GDPGP1, GINS4, GIT2, GLB1, GLO1, GLT8D1, GMEB2, GNAI2, GNAS, GNPDA1, GOLGA3, GORASP2, GRB2, H3-3A, H6PD, HEBP1, HILPDA, HIVEP1, HMBOX1, HSD17B4, HUS1, IDH1, IFNL1, IGF2BP2, IGF2BP3, IGFBP6, ILRUN, INHBB, INTS5, IRF6, ISG20L2, ITGAV, ITGB5, ITM2B, JAG1, KCTD20, KDM5B, KIF2A, KIFAP3, KLHL11, KLHL28, KMT2A, KPNA4, KYAT3, LAMP2, LCLAT1, LDHB, LGALS8, LGMN, LMNA, LNPEP, LRCH1, LSM2, LYSMD3, MAP1B, MAP2K1, MARCHF6, ME1, MED12, MED6, MEF2A, METRNL, MFHAS1, MIMS2, MINDY1, MMP17, MPV17L2, MRPL15, MRPL32, MRPS16, MRTFB, MSMO1, MT1A, MTF2, MTPN, MYCBP2, MYH10, MYL1, MYL6, NAA30, NAMPT, NCK2, NCKAP1, NCOR2, NFAT5, NFE2L2, NFIB, NFXL1, NINL, NIPSNAP3A, NKAPD1, NOA1, NOL4L, NPEPPS, NSUN3, NUBPL, NUS1, NWD2, OAZ1, OBSCN, OFD1, OSGEP, OSGIN2, P4HA1, P4HA2, PABPC1, PAQR5, PARP2, PBX3, PDCD10, PDZD8, PEA15, PECAM1, PEG10, PEX19, PGM3, PGRMC1, PHKA1, PHTF2, PIAS2, PIGK, PIK3AP1, PITPNA, PKM, PLAGL1, PLEK2, PLEKHF2, PMAIP1, PNPLA2, POLR1E, PPM1F, PPP1CC, PPP1R35, PPP2CA, PPTC7, PRC1, PRDM15, PRDX6, PRPS2, PRR14L, PRRG2, PSMA3, PSMB4, PSMD14, PSMD4, PTBP2, RAB22A, RABEPK, RAPH1, RCOR1, RDX, RFC1, RHOC, RIGI, RIT1, RNF10, RNF8, RO60, RPL7, RPN2, RPS19, RPS23, RXRA, RYBP, SCAF8, SCAMP5, SCFD1, SDC2, SDCBP, SDHB, SENP2, SETX, SGO2, SH3RF2, SIRT7, SLC16A1, SLC16A7, SLC25A27, SLC34A3, SLC39A10, SLC4A7, SLC5A3, SLC61A1, SLC7A7, SLMAP, SLPI, SMAD6, SMC3, SMN1, SMUG1, SNAP29, SNTB2, SNX20, SNX7, SPINK9, SPON1, SPTLC1, SRSF11, SRSF2, ST7, STX16, STX7, SULT4A1, TBC1D12, TDP2, TECPR2, TFB1M, TIMCC, TIMM23, TMED4, TMEM106C, TMEM181, TMEM242, TMEM47, TMEM59, TMEM67, TMSB4X, TNFRSF12A, TPBG, TPRG1L, TPT1, TRAK1, TRIAP1, TRIM45, TRIQK, TRPV6, TSPAN2, TTLL5, UBE2K, UBOX5, UBTD1, UBXN1, UCHL5, UGDH, UQCRB, UROS, USP31, VAPB, VCP, VPS13A, VPS13D, VPS26A, VPS37B, VTA1, WASHC2C, WDR5B, XBP1, XPO6, YWHAH, ZC3H7A, ZDHHC16, ZFAND3, ZFAND5, ZFX, ZKSCAN1, ZNF462, ZNF496, ZNF687, ZSCAN16, ZXDB

Column: 12263_2019_632_MOESM2_ESM.xlsx-H-E2-Unnamed_5
Genes (409): AAR2, ABCA1, ABCB4, ACO1, ACO2, ACSL4, ACTA2, ACTR2, ADAMTS15, ADIPOR2, ADSS2, AEN, AHSA1, AKAP12, ALDH2, ALG5, AMY2A, ANKRD50, APMAP, APP, ARF6, ARFGEF1, ARHGAP23, ARHGAP31, ARK2N, ARL1, ARL6IP5, ARPC1B, ARPC2, ARVCF, ASTE1, ASXL1, ATG5, ATP2A2, ATP5F1A, ATP5F1B, ATP5PB, ATXN2, AXL, BAG6, BBIP1, BCL2L14, BID, BNIP3L, BTBD9, BUD13, C1orf198, C6orf120, C6orf62, CALU, CAPNS1, CAPZA2, CASP3, CAST, CAV1, CCDC186, CCND3, CCNG1, CCPG1, CD59, CDC42BPB, CDH6, CDS1, CDYL, CENPI, CEP290, CFAP276, CHD1L, CHD2, CHD3, CHIA, CISD1, CKS1B, CLCC1, CLIC1, COL17A1, COL1A1, COPS5, COPS6, COX15, COXFA4, CPNE3, CPSF3, CPT1A, CRISPLD2, CRKL, CROT, CS, CSNK2B, CSRNP1, CTNNB1, CTSL, CTTNBP2NL, CUEDC1, CXCR2, CYB5A, DAD1, DCUN1D1, DDIT4, DERA, DESI2, DHRS7, DNAJB11, DNASE1L1, DOK1, DVL3, DZIP1, E2F3, EAPP, ECPAS, EIF3E, EIF4A3, EIF4EBP1, ELP1, EMSY, EOGT, EP300, EPCAM, ERP29, EWSR1, EXPH5, FADD, FAM204A, FAM219B, FBLIM1, FBLL1, FBXW4, FCGRT, FERRY3, FNDC3B, FOXO1, FRRS1, FRS2, FUT8, FYCO1, FZD10, GASK1B, GATC, GDPGP1, GINS4, GIT2, GLB1, GLO1, GLT8D1, GMEB2, GNAI2, GNAS, GNPDA1, GOLGA3, GORASP2, GRB2, H2AC1, H3-3A, H6PD, HADHB, HEBP1, HILPDA, HIVEP1, HMBOX1, HSD17B4, HUS1, IDH1, IFNE, IGF2BP2, IGF2BP3, IGFBP6, ILRUN, INHBB, INTS5, IRF6, ISG20L2, ITGAV, ITGB5, ITM2B, JAG1, KCTD20, KDM5B, KIF2A, KIFAP3, KLHL11, KLHL28, KMT2A, KPNA4, KYAT3, LAMP2, LCLAT1, LDHB, LGALS8, LGMN, LMNA, LNPEP, LRCH1, LSM2, LYSMD3, MAP1B, MAP2K1, MARCHF6, ME1, MED12, MED6, MEF2A, METRNL, MFHAS1, MGMT, MIMS2, MINDY1, MMP17, MPV17L2, MRPL15, MRPL32, MRPS16, MRPS28, MRTFB, MSMO1, MT1A, MTF2, MTPN, MYCBP2, MYH10, MYL1, MYL6, NAA30, NAMPT, NCK2, NCKAP1, NCOR2, NFAT5, NFE2L2, NFIB, NFXL1, NINL, NIPSNAP3A, NKAPD1, NOA1, NOL4L, NPEPPS, NSUN3, NUBPL, NUS1, NWD2, OAZ1, OBSCN, OFD1, OSGEP, OSGIN2, P4HA1, P4HA2, PABPC1, PAQR5, PARL, PARP2, PBX3, PDCD10, PDZD8, PEA15, PECAM1, PEG10, PEX19, PGM3, PGRMC1, PHKA1, PHTF2, PIAS2, PIGK, PIK3AP1, PITPNA, PKM, PLAGL1, PLEK2, PLEKHF2, PMAIP1, PNPLA2, POLR1E, PPM1F, PPP1CC, PPP1R35, PPP2CA, PPTC7, PRC1, PRDM15, PRDX6, PRPS2, PRR14L, PRRG2, PSMA3, PSMB4, PSMD14, PSMD4, PTBP2, RAB22A, RABEPK, RAPH1, RCOR1, RDX, REEP5, RFC1, RHOC, RIGI, RIT1, RNF10, RNF8, RO60, RPL7, RPN2, RPS19, RPS23, RXRA, RYBP, SCAF8, SCAMP5, SCFD1, SCUBE3, SDC2, SDCBP, SDHB, SELENOK, SENP2, SETX, SGO2, SH3RF2, SIRT7, SLC16A1, SLC16A7, SLC25A27, SLC34A3, SLC39A10, SLC4A7, SLC5A3, SLC61A1, SLC7A7, SLMAP, SLPI, SMAD6, SMAD7, SMC3, SMN1, SMUG1, SNAP29, SNTB2, SNX20, SNX7, SPINK9, SPON1, SPTLC1, SRSF11, SRSF2, ST7, STX16, STX7, SULT4A1, TBC1D12, TDP2, TECPR2, TFB1M, TIMCC, TIMM23, TMED4, TMEM106C, TMEM181, TMEM47, TMEM59, TMEM67, TMSB4X, TNFRSF12A, TPBG, TPRG1L, TPT1, TRAK1, TRIAP1, TRIB1, TRIM45, TRIQK, TRPV6, TSPAN2, TTLL5, UBE2K, UBOX5, UBTD1, UBXN1, UCHL5, UGDH, UQCRB, UQCRC1, UROS, USP31, VAPB, VCP, VDAC2, VPS13A, VPS13D, VPS26A, VPS37B, VTA1, WASHC2C, WDR5B, XBP1, XPO6, YWHAH, ZC3H7A, ZDHHC16, ZFAND3, ZFAND5, ZFX, ZKSCAN1, ZNF462, ZNF496, ZNF687, ZSCAN16, ZXDB

Column: 12263_2019_632_MOESM2_ESM.xlsx-S-E2-Supplementary_file_S2_Differential_expressed_genes_DEGs_for_comparison_of_S-E2_vs_Control_at_2_hours; 12263_2019_632_MOESM2_ESM.xlsx-S-E2-Unnamed_5
Genes (14): ADAM12, CDYL2, CEBPD, CXCL8, GMEB2, INTS7, MYL1, NCOR2, NFIB, NFKBIA, NHSL2, SELENOI, SGO2, TNFAIP3

Column: 12263_2019_632_MOESM2_ESM.xlsx-C-6-Supplementary_file_S2_Differential_expressed_genes_DEGs_for_comparison_of_C-6_vs_Control_at_6_hours
Genes (44): ABCA1, ABCB4, ADAM19, ADGB, AKR1C8, ATP11B, CCDC69, CHRNB1, COL12A1, COL4A1, CSF2, DNAJB1, FAT1, FBXO32, FREM2, GNL1, H1-3, HMOX1, JADE1, JAG1, KLHL21, LAMB1, MAP3K8, MBOAT4, MDM4, MUC13, MUC4, NHSL2, NQO1, NT5DC4, OR1J4, PCK2, PELI1, PGPEP1L, PIK3AP1, PRPS1, PTGS2, SH3BGRL2, SHTN1, SLC25A12, SUSD6, TAF1D, TEX14, TMEM258

Column: 12263_2019_632_MOESM2_ESM.xlsx-C-6-Unnamed_6
Genes (47): ABCA1, ABCB4, ADAM19, ADGB, AKR1C1, ATP11B, CCDC69, CHRNB1, COL12A1, COL4A1, CSF2, DNAJB1, FAT1, FBXO32, FREM2, GNL1, H1-3, HLA-DQA1, HMOX1, HSPA1A, HSPG2, JADE1, JAG1, KLHL21, LAMB1, MAP3K8, MBOAT4, MDM4, MUC13, MUC4, NHSL2, NQO1, NT5DC4, OR1J4, PCK2, PELI1, PGPEP1L, PIK3AP1, PRPS1, PTGS2, SH3BGRL2, SHTN1, SLC25A12, SUSD6, TAF1D, TEX14, TMEM258

Column: 12263_2019_632_MOESM2_ESM.xlsx-H-6-Supplementary_file_S2_Differential_expressed_genes_DEGs_for_comparison_of_H-6_vs_Control_at_6_hours
Genes (93): ABCB4, ACTA2, ACTB, ACTL9, ADGB, AKR1C8, AMH, C5AR1, CCL2, CDV3, CHI3L2, CHRNB1, CLIC2, CLIC3, CNDP2, CPPED1, CREB3L2, CSF2, DIABLO, DNM1, DNM1L, DTD2, EFNA4, EMC8, EPHX1, ERLIN1, ETS2, FCGRT, FCMR, FKBP1A, FOXL2NB, FTSJ1, GASK1B, GPBP1, GPD1L, HKDC1, HMOX1, HR, IFRD1, IGLL5, IQSEC2, ITGA5, JADE1, KIR2DL1, KLHL21, LDB3, LIFR, LILRB3, MANBA, MID1IP1, MT-ND1, MYLK, NACA, NCOA7, NLK, NQO1, NT5DC4, OLIG3, OR1J4, P4HA1, PCK2, PCLAF, PDE4A, PEX19, PI4K2B, PNRC1, POMC, PRPS1, RIPOR3, RND2, RPL36A, RPS21, RSF1, RTN4, SEMA3B, SLC25A12, SLC7A11, SNX18, SNX5, SREBF1, SRXN1, SYNDIG1, TAF1D, TASOR, THBS1, TPR, UBA52, UBXN2A, UCHL1, UTF1, ZNF250, ZNF256, ZNF705A

Column: 12263_2019_632_MOESM2_ESM.xlsx-H-6-Unnamed_6
Genes (94): ABCB4, ACTA2, ACTB, ACTL9, ADGB, AKR1C1, AMH, AZIN1, C5AR1, CCL2, CDV3, CHI3L2, CHRNB1, CLIC2, CLIC3, CNDP2, CPPED1, CREB3L2, CSF2, DIABLO, DNM1, DNM1L, DTD2, EFNA4, EMC8, EPHX1, ERLIN1, ETS2, FCGRT, FKBP11, FKBP1A, FOXF2, FTSJ1, GASK1B, GPBP1, GPD1L, HKDC1, HLA-DQA1, HMOX1, HR, IFRD1, IQSEC2, ITGA5, JADE1, KIR2DL1, KLHL21, LDB3, LIFR, LILRB3, MANBA, MID1IP1, MT-ND1, MYLK, NACA, NCOA7, NLK, NQO1, NT5DC4, OLIG3, OR1J4, P4HA1, PCK2, PDE4A, PEX19, PFN2, PI4K2B, PNRC1, POMC, PRPS1, RIPOR3, RND2, RPL36A, RPS21, RSF1, RTN4, SEMA3B, SLC25A12, SLC7A11, SNX18, SNX5, SREBF1, SRXN1, SYNDIG1, TAF1D, TASOR, THBS1, TPR, UBA52, UBXN2A, UCHL1, UTF1, ZNF250, ZNF256, ZNF705A

Column: 12263_2019_632_MOESM2_ESM.xlsx-S-6-Supplementary_file_S2_Differential_expressed_genes_DEGs_for_comparison_of_S-6_vs_Control_at_6_hours
Genes (85): ABCB4, ACTA2, ACTL9, ADAM19, ADGB, AKR1C8, AMH, ANGPT1, C2CD4D, CCL4, CHRNB1, CNDP2, CREB3L2, CSF2, CSPG4, DIABLO, DNAJB1, DNM1L, EFNA1, ELANE, ETS2, FCGR3B, FCGRT, FCMR, FKBP1A, FOXL2NB, GPBP1, H1-3, H1-5, HMOX1, HR, IFRD1, IGLL5, KLHL21, LDB3, LTB, MANBA, MBOAT4, MID1IP1, MMRN2, MT-ND2, MT-ND4, MT-ND5, MUC13, MYLK2, NACA, NCOA7, NLK, NQO1, OLIG3, PCK2, PCLAF, PDE4A, PELI1, PEX19, PI4K2B, PNRC1, PRPS1, RBM34, RND2, RPL36A, RPS21, RSRC2, SLC7A11, SNX18, SNX5, SREBF1, STC2, SULT4A1, SUSD6, TAF1D, TASOR, TEX14, TNF, TNFAIP3, TPR, TRARG1, UAP1, UBA52, UBXN2A, UCHL1, YTHDC2, ZNF250, ZNF256, ZNF705A

Column: 12263_2019_632_MOESM2_ESM.xlsx-S-6-Unnamed_7
Genes (89): ABCB4, ACTA2, ACTL9, ADAM19, ADGB, AKR1C1, AMH, ANGPT1, C2CD4D, CCL4, CHRNB1, CNDP2, CREB3L2, CSF2, CSPG4, DIABLO, DNAJB1, DNM1L, EFNA1, ELANE, ETS2, FCGR3B, FCGRT, FCMR, FKBP1A, FOXF2, FOXL2NB, GPBP1, H1-3, H1-5, HAS1, HLA-DQA1, HMOX1, HR, HSPA1A, IFRD1, KHDC3L, KLHL21, LDB3, LTB, MANBA, MBOAT4, MID1IP1, MMRN2, MT-ND2, MT-ND4, MT-ND5, MUC13, MYLK2, NACA, NCOA7, NLK, NQO1, OLIG3, PCK2, PCLAF, PDE4A, PELI1, PEX19, PFN2, PI4K2B, PNRC1, PRPS1, RBM34, RND2, RPL36A, RPS21, RSRC2, SLC7A11, SNX18, SNX5, SREBF1, STC2, SULT4A1, SUSD6, TAF1D, TASOR, TEX14, TNF, TNFAIP3, TPR, TRARG1, UAP1, UBA52, UBXN2A, UCHL1, YTHDC2, ZNF250, ZNF256

Column: 12263_2019_632_MOESM2_ESM.xlsx-AM-6-Supplementary_file_S2_Differential_expressed_genes_DEGs_for_comparison_of_AM-6_vs_Control_at_6_hours
Genes (691): A1BG, ABCA1, ABCB4, ABCB8, ABCC5, ABO, ABR, ACE, ACOX1, ACTA2, ACTB, ACVR1B, ADAMTS17, ADGB, ADPRH, AFF1, AFF4, AGO1, AGPAT3, AGRN, AHDC1, ALCAM, ALG5, ALKBH8, AMD1, AMH, AMMECR1L, ANKFY1, ANXA1, AP1B1, AP3D1, APP, AQP9, ARHGAP19, ARHGEF2, ARID5B, ARL4A, ARMC5, ARMH3, ARPC1A, ARPC1B, ARPC4, ARSB, ASAP1, ASB7, ASCL4, ASXL1, ASXL2, ATAD5, ATP2A2, ATP2C1, AZIN1, B3GLCT, B4GALNT4, BAZ2A, BBIP1, BIRC3, BMP1, BRD2, BTG2, C1QTNF2, C1QTNF3, C1orf226, C2CD4D, C2orf81, C3, C6orf47, C8orf58, C9orf85, CA8, CACNA2D1, CAPN1, CASP10, CBFA2T2, CCDC186, CCDC62, CCDC88C, CCL17, CCL2, CCL20, CCNF, CCNK, CCNL1, CD200, CD58, CD69, CDC14B, CDC42BPB, CDHR4, CDIN1, CDKAL1, CDYL2, CENPE, CEP250, CERS2, CERS4, CFTR, CHAC1, CHD6, CHGA, CHI3L2, CITED2, CITED4, CIZ1, CKM, CLASP2, CLBA1, CLCN2, CLCN6, CLDN15, CLDN23, CLIC2, CLIP1, CLK1, CLMP, CLSTN1, CNOT1, COL17A1, COL1A1, COL4A1, COL6A1, COPS7B, CREBRF, CREG1, CSE1L, CSF2, CTDP1, CTSB, CTSD, CUTA, CXCL2, CYB561D1, CYP24A1, CYP27C1, DCAF12, DCAF17, DCAF7, DCPH1, DDI2, DDIT4, DDOST, DDR1, DDX3X, DDX41, DECR1, DES, DGCR2, DHRS7, DIABLO, DLG3, DLX2, DMTF1, DNAJB1, DNAL1, DNM1, DNM1L, DNMBP, DNMT3A, DPH3, DPP8, DPPA5, DPT, DRAM1, DSTN, DTD2, DZANK1, EDEM3, EEF2K, EFCAB14, EFNB1, EGFR, EHHADH, EID3, EIF4A2, EIF4G3, ELANE, EN1, ENPP4, ENTREP3, EPC2, ERBB2, ESYT2, ETNK1, ETS2, EXD3, EZH1, FAM131B, FAM43A, FAM53B, FANCA, FARS2, FBXO32, FCMR, FERMT2, FGFR1, FGL2, FKBP1A, FLRT3, FLT1, FOS, FOXE1, FOXL2NB, FOXN3, FRMD6, FTSJ1, GADD45G, GALNS, GASK1B, GBP5, GCN1, GJB5, GJC1, GK, GLIS2, GM2A, GMEB2, GNAI2, GNAS, GNG4, GOLGA3, GOLGA5, GOLT1B, GPBP1, GPD1L, GPNMB, GPR137, GPRC5C, GRIFIN, GRK7, GTF2H2, GTF2H4, GTF3C4, GTPBP2, GZMA, H2BC3, H3-3A, HADHA, HEATR4, HEBP1, HERC2, HERC4, HHEX, HIPK3, HIVEP1, HKDC1, HLA-DQA1, HMG20A, HMGA1, HMGB3, HMGXB3, HMOX1, HNF1A, HNRNPUL2, HOOK3, HPCA, HS2ST1, HSP90AA1, HSPA1A, HSPH1, HYAL2, IARS1, IER3, IGF1R, IGF2BP1, IGF2BP2, IHO1, IKZF5, IL1A, INPP5F, INTS6, INTS7, IPMK, IPO8, IQSEC2, IRAG2, ITGB3, ITM2C, IVD, JAG1, JPH3, KANSL1, KBTBD7, KCNB2, KCNMA1, KDM2A, KDM3A, KDM6A, KHDC4, KIAA1217, KIF1B, KIF24, KIF7, KIFC2, KIR2DL1, KIZ, KLF16, KLF4, KLHDC10, KLHL21, KMT2D, KMT2E, KMT5A, KXD1, LAMA5, LAMB1, LAMB3, LARP1, LBR, LDB3, LGI3, LGMN, LIFR, LILRB3, LIMK2, LMTK2, LRP8, LRRC14, LTB, LTBP4, MACF1, MAGI1, MAN2A2, MAP3K1, MAP3K8, MAP4K3, MAPK14, MAPKAPK3, MAPKBP1, MARCHF6, MARCHF7, MARK2, MBIP, MBOAT4, MBTPS1, MDFI, MDM4, MECP2, MED14, MED15, MEGF8, MESP1, MGAT2, MLX, MMD, MMRN2, MMUT, MORC4, MOSPD2, MSI2, MST1R, MT-CYB, MT-ND2, MT-ND6, MTIF2, MTOR, MUC13, MVB12B, MX2, MYADM, MYH10, MYH9, MZF1, NCOR1, NCOR2, NDRG1, NDST1, NDST2, NDUFS2, NEK7, NEO1, NF1, NFATC2, NFATC4, NFIL3, NFS1, NFYB, NHSL2, NIPA1, NISCH, NKAIN2, NKRF, NLK, NMNAT3, NPHP4, NRP2, NSD1, NSUN6, NT5DC4, NTPCR, NUBPL, NUP210, NUP214, OAT, OBSCN, OLIG3, OPRL1, OSR1, OTUD4, OXT, PACSIN2, PALS1, PAN2, PARN, PASK, PBK, PBX3, PCDH7, PCGF2, PCK2, PCLAF, PCSK6, PCYOX1L, PDE4A, PDE5A, PDGFA, PDPR, PDX1, PELI1, PEX19, PFKFB4, PGPEP1L, PHC3, PHF2, PHRF1, PI4K2B, PIF1, PIGU, PIK3AP1, PINK1, PKD2, PKN3, PLCE1, PLPP4, PLXNA1, PMVK, PNRC1, POFUT1, POGLUT1, POLM, POLR3A, POMC, POU2F1, PPIG, PPP1CB, PPP1R2, PPP1R26, PPP1R3C, PPP4R3A, PPT2, PPY, PRAP1, PRDM1, PRDM15, PRM2, PRPF39, PRPS1, PRR5, PRRC2A, PRSS23, PSAT1, PSD, PSEN2, PSMB8, PTBP2, PTGFRN, PTMS, PTPN1, PURB, PWWP2B, PYM1, QDPR, R3HDM4, RAB11FIP2, RAB22A, RAI14, RAP1GAP, RASGRP1, RASL11B, RASSF3, RBBP6, RBFOX2, RBM14, RBM34, RBM45, RDH10, REEP4, REL, RERE, REST, RIPOR2, RIPOR3, RLBP1, RMDN3, RMND1, RND2, RNF111, RNF141, RNF168, RNF215, RPL34, RPL36A, RPL6, RPS20, RPS21, RPS27, RPS6, RPSA, RRBP1, RSBN1, RSF1, RSRC2, RTN4, SAMD8, SAP30L, SARAF, SBK1, SCAF8, SCAMP2, SCARB2, SCD, SCML4, SDHA, SEC23A, SEC23IP, SEC62, SEMA3B, SEMA3G, SERAC1, SERPINC1, SETDB2, SETX, SF1, SFPQ, SGCB, SGO1, SH3D19, SHISA2, SHTN1, SIRPA, SIX1, SLC12A4, SLC1A5, SLC25A12, SLC29A1, SLC31A1, SLC35E2B, SLC39A1, SLC4A2, SLC4A7, SLC50A1, SLC7A11, SLMAP, SLTM, SMAD2, SMC3, SMTN, SNAI1, SNUPN, SOCS1, SOCS3, SON, SOS2, SPAG7, SPARC, SPART, SPC25, SPMAP1, SPTY2D1, SREBF2, SRF, SRP54, SRSF10, SRSF4, SSH1, SSR1, STAG2, STC2, STRBP, STX17, SUDS3, SUN2, SUSD6, SYNDIG1, SYNGR2, TAF1D, TAF4, TAP1, TAP2, TCF12, TEAD4, TENT5A, TENT5C, TERT, TEX14, TGFA, THBD, THBS1, THOC2, TM7SF2, TMCC2, TMEM101, TMEM144, TMEM187, TMEM201, TMEM229B, TMEM258, TMEM260, TMEM33, TMPRSS6, TNFAIP3, TNFRSF10B, TNFSF12, TNRC6B, TNS1, TOR1A, TPBG, TPM4, TRAFD1, TRARG1, TRIM72, TRMT10A, TRMT6, TTC14, TTC5, TTF1, TUBA1B, TUBGCP3, TUSC2, TXNRD1, TYW2, UAP1, UBAP2L, UBE2J1, UBE2J2, UBR5, UBXN2A, UCK2, UGGT1, UNK, URI1, URM1, USP18, USP24, USP30, UTF1, UTP6, VANGL1, VPS13D, VPS18, VPS37B, VPS72, VWA7, WDCP, WDFY3, WDR11, WDR44, WDR81, WDR91, WNK1, WWP1, XKR8, YBX3, YIPF5, YTHDC2, ZBTB37, ZBTB7A, ZBTB7C, ZC3H10, ZFHX3, ZFP2, ZFP41, ZHX3, ZIC4, ZMYND8, ZNF142, ZNF250, ZNF256, ZNF34, ZNF398, ZNF449, ZNF512, ZNF518B, ZNF644, ZNF687, ZNF705A, ZNF750, ZNF764, ZNF99, ZRANB1, ZSWIM8, ZUP1
